Gene lists read by software from the paper's tables and supplementary files (Rummagene). Names were converted to human gene symbols, whatever the organism studied; row order is not kept.

Genes (10): AKT1, ALB, BCL2, CASP3, EGFR, ESR1, HIF1A, MAPK3, SRC, STAT3
Column: fpsyt-16-1628634.nxml-Table_4-Gene_name

Paper: PMC12575371
